Paper: PMC9709081
Source: Rummagene, which extracts columns of genes from supplementary tables. Genes are given as human symbols even where the study used another organism, and not in the table's order.

Column: 41467_2022_34250_MOESM1_ESM.pdf-16-ISO
Caption: developed a self-matched case-control method to evaluate the association between PM2.5 and stillbirths in Africa**1**  Supplementary Information
Genes (5): ADA2, BCR, PER1, NPL, PPP1R14B
